Source: Rummagene, which extracts columns of genes from supplementary tables. Genes are given as human symbols even where the study used another organism, and not in the table's order.

Genes (15): FASN, SCD, BTN1A1, CD36, LPIN1, FABP3, PLIN2, DGAT1, GPAT4, SLC27A6, ACSS2, ACACA, ACSL1, XDH, GPAM
Column: fnut-08-765147.nxml--Unnamed_1
Caption: in dry period, which may be a reflection of the balance of milk fat (**Table 1**)  Regulatory relationships of key genes for milk fat synthesis in ruminant livestockACSS2FASNACACACD36SLC27A6ACSL1FABP3SCD1AGPAT6DGAT1LPIN1GPAMPLIN2XDHBTN1A1

Paper: PMC8659261
